Gene lists read by software from the paper's tables and supplementary files (Rummagene). Names were converted to human gene symbols, whatever the organism studied; row order is not kept.

Genes (15): BAX BCL2 IL2 INSR JUN MAPK1 MDM2 MMP9 NOS2 PPARA PPARG PTGS2 RELA STAT1 TP53
Column: ECAM2021-6236135.nxml--Target
Caption: potential target proteins that were key nodes in the PPI network are presented in **Table 2**  The molecule docking results of 5 bioactive compounds in FA with 20 key target proteins in enriched pathways and PPI networkakt1BAXBCL2Caspase3IL-2INSRJUNMAPK1MAPK3-ERKMAPK8-JNKMDM2MMP9NOS2PPARAPPARGPTGS2RELASTAT1TGF-b1TP53

Paper: PMC7843179
